Paper: PMC12669113
Gene lists read by software from the paper's tables and supplementary files (Rummagene). Names were converted to human gene symbols, whatever the organism studied; row order is not kept.

Column: Table3.xlsx-Supplementary_Table_3-protein
Genes (1131): EEF2K NEMF IWS1 MRTFA ZC3H7A IRF2BP1 SRRT USP28 CENPC CDKL5 KBTBD11 PHF6 TNS2 RIOK2 UBXN6 LARP7 CEBPZ ERBB2 TEX264 ID2 IRS2 ARHGEF18 UPF1 WDR46 KLF3 STAU2 MTDH SYNRG DCK AGPS TBC1D16 GTF3C1 CHAMP1 ZC3HC1 CIT YWHAZ ARHGEF17 DCTN1 SUPT6H MAPK14 EMC4 MAP1S ATF6 AFDN RRN3 CDC42EP2 DYNC1LI1 CHD1L AP1AR KAT7 KIF3A TLN1 USP36 ALYREF TUT4 HLCS SLC2A13 MAF1 KIF1B TSC2 PIEZO1 USP42 REPS1 DIDO1 CAAP1 NCAPD3 RBM3 TERF1 ITPRID2 OTUD7B TMEM115 SAFB CLASP2 CIRBP SEC31A MED24 ERCC6L PDXDC1 BAP1 CEP170 STAT1 UCK2 ZMYM3 AFAP1 KANSL1 RAPGEF1 TANC2 MOCS2 AKAP8 BBX RPS6KA1 PRDM2 MYC TBC1D9B RBM12B LARS1 CTDP1 NUP214 ARHGEF5 WDR3 SNIP1 ANKRD17 SUN2 FHOD1 UBE2J1 MRPS16 HNRNPC MAP1B SLC20A1 SGO2 GPHN SPECC1L WRNIP1 CBX3 RPL15 RALY EPB41L5 SMARCC2 CLCN7 CIC MCM6 PLEKHM3 UFD1 NUMBL PJA1 PRP4K TBC1D5 RBM7 SRPRA PBDC1 SEMA4C TRIM2 CPSF4 FRYL MLLT1 PLEKHA3 JPT1 NUP153 DMXL2 EIF3J SHB KTN1 EIF4ENIF1 PALD1 RPLP2 TRIM28 SEPTIN9 MINDY2 SAPCD2 ING5 DENND5A TEX2 ZBTB21 YBX1 NOP56 SGK3 RAD23A TRPS1 MINDY1 ADRM1 ARHGEF40 ESCO2 MAP2 SPRED2 ZBTB40 TOM1L1 LARP1 ATG2B HNRNPU NUCLEOLIN DCUN1D4 DCAF1 ADAR FOXK1 ZC3H14 EPRS1 GYS1 SIPA1L2 RPLP0 RFC1 SNAPIN HDGFL2 PHF12 SMG8 CDK12 TJAP1 SKA3 SCRIB HECTD1 LUZP1 MORF4L2 PRPF6 EFR3A CDC42EP4 TRAPPC12 HNRNPUL1 TUBA1B ACBD5 SRPK2 DCAF6 RTN4 KAT6B CLSPN UBE4B ATP13A3 DHX16 OSBPL8 POLR3G WIZ PCNX3 BAZ1A KMT2B KIF21A SLC38A1 GAK MAP1A CEP55 NCBP1 MTUS1 MORC3 NRDC BRSK2 AFTPH PAPOLG NF1 LAS1L GATAD2B SLC4A7 EPB41L4A SSBP3 ZDHHC5 LRCH4 ZNF148 TMF1 PLEKHM2 NCOR1 ACIN1 RAI1 CCM2 POLR2M HSPA4 KIF22 PIP4P1 USP32 ZNF608 ITPKB COBLL1 MARCKSL1 SF3B1 TNRC18 ZNF639 PHLDB2 SAMD4B APBA1 KIAA1671 ADAM17 EML4 MYO9A TMSB4X SRPRB TMEM237 PTTG1IP ZCCHC8 NUP133 SRRM1 PCM1 DLGAP4 IQGAP2 NONO EIF4B KRR1 RANBP2 NCBP3 DICER1 KRI1 CTTNBP2NL IGF2R RPS20 EIF4EBP1 MATR3 CTR9 E2F8 PAK2 ASAP1 EP300 SIN3A ZMYND8 EME1 PLEKHO1 PTK2 BCL11A MTSS2 PLEC ARHGAP35 SSBP4 PABPN1 KNL1 SETD1B ERF NUP98 THOC2 PHRF1 MYBBP1A PFKFB3 ZBTB10 TMPO SLC7A11 DDX17 TCP1 SRSF6 PPIP5K2 KMT2A H1-10 NUSAP1 KDM4B EEF1AKMT2 LIMA1 TNRC6B HDLBP EIF5 PGRMC2 ZC3H3 PPP1R11 AKAP13 SNTB2 MYO9B SLC4A2 DUSP16 PHIP BAZ2A THRAP3 JUND MTA3 LIMCH1 RIN1 LMO7 SH3BP4 ASPM CMIP BCL9L TMEM184B SLC12A6 CDK11B HERC1 NRIP1 USP24 BABAM1 ETV4 HDGF TFIP11 TMEM245 S100A13 SHROOM2 RBM17 SEC61B MFF ITSN2 RAB3IL1 RNF113A DNAJC21 NUP35 RMDN3 LCP1 RIC1 USP47 NDRG3 HTT RNF168 MTOR TOR1AIP1 TANC1 SH3BP2 CCT3 HMGCS1 EXOC4 DGCR8 UNC45A RAPGEF6 SH3KBP1 EMG1 AGGF1 ZNF513 USP37 NCOA5 HDAC6 MTRR COPA STK26 ZCCHC17 GSE1 TNFRSF21 EML3 SMARCAD1 MCM4 EI24 EHBP1L1 PLEKHG3 STMN1 RNF169 VIM STRIP1 SMARCA4 TAX1BP3 WDR74 C9orf72 NCAPD2 OSBPL10 MAVS L3MBTL2 KANK1 ZNF512B HNRNPUL2 CTNND1 PDLIM5 TJP1 STX1B STAT5B ZFPM1 RB1 SART1 PHF14 TXLNA SF3A1 NMD3 S100A11 PTPN1 SCYL2 UBE2V1 ARAP3 RTKN SNAI1 RAPH1 DAXX SACK1H PPFIA3 DHX36 UHRF1 EGFR RRP12 PIK3C2A PPFIBP2 PDZD8 TBC1D4 CEP192 SPEN PLCB3 ARHGEF11 CEP170B NPM1 TPR MTA2 ATG9A SART3 GIGYF1 APPL1 ANKZF1 LEO1 ATP2A2 ADD3 PSMD11 HIRIP3 EIF1AD AATF TASOR BRWD1 TAF7 AKAP11 PHF2 UBR4 PANK4 NFIL3 PPP1R12C SUB1 NET1 RAB34 DDX21 HSPB1 SLAIN2 BCL2L13 PPL UBAP2L LARP4B PIKFYVE ANLN PCIF1 DTL EIF2AK3 BCLAF1 RSBN1L ZC3H13 ELAC2 GATAD2A TRIM47 RSRC2 CDC25B MRTFB PDZRN3 ZFHX3 RIN2 PCBP2 ARHGEF16 KIF4A TRIP12 BCOR MYCBP2 ZNRF2 RPS6KB1 FERMT1 RREB1 CTNNA1 PARP4 RAVER1 SLC19A1 TASOR2 ZNF185 ZSCAN5A NBEA GTPBP4 INPPL1 PTPN21 TRAK2 ZBTB11 ARID1A AAK1 RELCH LIMD1 SOX5 PRMT3 UIMC1 RSL1D1 INTS3 ZMYM2 MCMBP NOL8 ZNF644 RAB3GAP2 NOC3L CHAF1A VAPB SF3B2 EHMT2 RALGPS2 BRME1 DUS3L C19orf47 GOLGA3 NBEAL1 YTHDC2 KDM3A SMARCC1 PURB ZNF316 SH3PXD2A MDM2 SETX SP9 AHI1 RECQL4 PRPF38A WASF2 RHBDF2 TPRN MTMR6 PRR12 SNTA1 CDC5L AKAP12 BAD KIFC1 PHF8 KIAA1143 STAG2 CFL1 MCRS1 ARHGEF1 EIF5B YTHDF2 UNC93B1 LMNB2 CNTNAP1 INCENP DAB2IP MYPN PHF23 GIGYF2 SPRY1 CENPO UTP14A CEP112 PDLIM2 NIPBL RETREG2 SLC9A1 UBE2O STAU1 NPAT GIT1 RBM34 PPP2R3A PCF11 GAB2 BOP1 SACS PHLDB1 HERC2 GLCCI1 TOE1 SYNM EIF4EBP2 ARVCF ZFC3H1 CRY1 NCOR2 KIF23 PRKAR2A SELENON IGF2BP2 MAP2K2 TOMM20 CDT1 ESYT1 CENPF ABRAXAS2 PTDSS1 PRUNE2 ARHGEF12 HACD3 LRRC41 CDK13 NES RASAL2 IRAK1 XPR1 CHEK1 KAT6A DCP1A CASC3 KIF1C YTHDC1 CUL4B RBM27 BICD2 KIDINS220 OSBPL3 TDRD3 OSTM1 RAD23B POLR2A POLR1G FAM8A1 GPRIN1 ANKS1A PAICS DIAPH1 MKI67 HEATR6 FOXO3 MUS81 DMAP1 STRN3 MDC1 ARHGEF35 WDR33 RERE TCEA1 IFI16 SLC39A10 CLCC1 SASH1 SNTB1 NADK MFAP1 STRN4 MED1 NOC2L GAB3 MAGED2 EPN1 ETV3 ARL6IP6 PPP1R13L CDC40 PPP1R35 FLNA FTSJ3 LIG1 SLC30A6 TMEM131 PPP1R3E ZNF22 MAP3K11 CRYBG3 UBAP1 MTFR2 GRIPAP1 PROSER2 MPLKIP ANKRD11 CCDC9 SLC20A2 NUMA1 CGN RAF1 DNAJC17 GPATCH8 RYBP NIFK THOC1 UBXN2B PPP1R12B FAM193A CNOT12 SMC3 KDM1A TRA2A EMD SVIL ANKRD26 ZNF205 SLC35G2 RAB11FIP2 MTX3 CDCA5 DBN1 SLC41A3 NFKB1 DDI2 PI4K2A FKBP15 IBTK FZD6 SRC PHGDH GTSE1 DENND1A ARHGAP29 ANK3 PKP4 TRIO ZBTB1 SCAF1 TRMT1 HPS4 ZC3HAV1 ERBIN PSEN1 AKAP10 TAF6 ERC1 RBM14 SPAG9 GPSM1 EDC4 NELFA HNRNPH1 NUP210 MIDEAS SNU13 EPB41L1 ZNF318 PBRM1 GGA2 PPP1R9B BOD1L1 PHF3 DBNL TSLIG2 PNISR HNRNPF NSD3 KDM6B ATR METTL3 NELFB MAST4 CHD1 ARK2N DEAF1 TPX2 CAST LPIN1 ZNF428 ESYT2 VPS4B ARHGAP45 FXR1 MAST2 DDX20 SP100 ANKLE2 ZBTB7A CEP43 SNRPA USP19 UPF2 RRP1B PRRC2A ERCC5 CAMSAP1 BRD4 PCNT TAF12 RCOR3 WDHD1 ERRFI1 ATXN1L OFD1 PER1 ABL2 JPT2 RPS6KA3 TOP1 DEK CDC42EP3 MISP PXN PARP1 RBM4 NAA30 JUN PDCD2L PEX19 HSPH1 PKN2 SMG6 NGDN SETD2 SEPTIN7 GRB10 AP3D1 ATAD2 PDS5A PDS5B SETD5 SMG9 ARID3A RBBP6 CDS2 PTDSS2 PTPDC1 LEMD3 SRRM2 BCL9 BCL10 MYO18A ELK1 CLASP1 TUT7 EIF4G3 FOXK2 YAP1 URI1 SKI MACIR DIP2B ZNF326 ZC3H11A MEPCE MEX3C MARK3 SMCR8 ZNF444 TAF3 CCAR2 NAA15 TRMT44 CSDE1 USP11 KCTD12 CNN3 KHSRP DTD1 ABCF1 PELP1 PUM1 ARHGAP5 SPIN1 ARMCX3 SCAF11 PTPRA ADNP SGTA RGL2 DOCK5 GEMIN4 CAMK1 NUCKS1 PRAG1 PBX2 RBM15B MAPK1 HCFC1 RING1 HDAC2 DLGAP5 SMARCA5 SUPT16H MAML1 PARD3 STUB1 NUP107 TP53BP1 VPS4A NOMO1 RIF1 RAD9A RHBDF1 BTBD9 AFF4 PARVA SENP1 KDM3B LAMTOR1 ARHGEF2 MARK2 CTIF PDCD11 PPP1R18 ABCC3 CHD4 HIRA RBSN CCDC86 MAP4 TACC1 UBA1 PTPN14 DENND4C MED14 TMBIM1 HIPK3 CTDSPL2 RTF1 CTTN TCF12 MTCL1 NUDC RXRA MCM3AP FARP1 MCM2 TFE3 NQO1 CCDC88A TGS1 PAXBP1 UTP20 LRBA FGFR4 HOMER3 WDR59 SHROOM4 GPKOW SENP7 KSR1 PDLIM1 POLA1 UBXN7 SOS1 NFATC3 NECTIN1 SUGP2 EHBP1 AGO2 RLF PAK1 BPTF TAOK2 EIF2B4 NIBAN1 UBR5 IRF2BPL AP3B1 ESS2 RPRD2 ZNF503 MFSD6 TOM1 LRRFIP1 DARS1 TACC2 SOWAHC MPRIP WDCP SNX27 SETMAR REXO1 AHCYL2 SH3BP1 PKN1 CDC27 PDE4D EIF2A USP6NL TRMT5 PTPN2 WDR62 AVEN NUP155 PSPC1 LIN9 EEF1B2 OCIAD1 NEK9 SSH2 MORC2 HNRNPK JADE2 CASP2 CRACD KDM2A TXLNG NFATC2 CCDC6 SNRPD2 BDP1 CRTC3 SHC1 SERINC1 MTA1 INTS10 C2CD5 DNMT1 TFPT NOP2 CHD7 AMMECR1L DENND4A SNRK CRTC2 DDB2 KMT2D ABTB2 SPRED1 CHD3 RAI14 CAP2 ATF7IP VPS26A NELFE MARCKS SEMA4B WASHC2A SLC12A7 MECP2 RPTOR YEATS2 EPB41 PPP1R12A MAPK7 PLEKHA6 TTC28 GBF1 PRRC2B ADCY6 NFIA MGMT JMJD1C ARHGAP21 VAT1 PABIR2 CBX5 FLCN MPHOSPH8 ARFGEF1 WBP11 MICAL3 PHC2 SUGP1 RNF8 WDR37 BUB1B GSK3A AKAP1 BCAR3 PLEKHM1 TRAFD1 BUB1 SENP3 NSUN2 TNS3 SAE1 PDCD4 USP10 CARMIL1 OGFR DDX10 AMFR ZNF280C SYNPO ZBTB44 WDR75 SMC1A INO80B RNF34 KIF13A AHCTF1 PPFIA1 XPC TRIT1 FKBP3 NAV2 BET1 SPAG7 ZNF462 EPHA2 HELB PIP5K1A KMT2C ARFGAP3 SLMAP TMX1 RB1CC1 AHDC1 HOOK3 GPATCH1 FUNDC2 SNX17 NIBAN2 WRAP53 TRIM3 ZNF592 PTPN3 DNAJC1 USP8 HSP90B1 ESPL1 TOP2B SHROOM3 RRP15 STRIP2

Column: Table3.xlsx-Supplementary_Table_4-protein
Genes (80): SPTBN1 PEAK1 ATXN1L TJP2 CLASP2 ARID5B MICALL1 RACGAP1 PRRC2C BRF1 EPB41L1 TANC1 ZC3H11A CEP170B GTF2F1 ITGA4 ATRX ENAH PPP1R12A RUNX1 MIEF1 EIF4ENIF1 MGA OTUD7B MDH1 MEF2D DOT1L WEE1 TBX2 ERBB2 POLR1F CAVIN2 MTSS2 TKT SORBS3 ZDHHC5 BCAR3 CBY1 LSM14A CD2AP SMARCA4 SLC4A10 PCM1 NHSL1 TMPO REXO1 EPB41L2 ZNF592 CLASRP ARFGEF1 DST VIM SMC1A HELZ MARK3 BCKDHA SRGAP1 LRRFIP1 SASH1 BCKDK PPFIA3 RAPH1 HIVEP1 MICAL3 PARP2 SACK1H AHNAK ATXN1 RAPGEF6 INF2 SLC4A4 SH2D4A SIPA1L3 MARK2 CLIP2 SRRM2 AKT1S1 SSH2 ATP2B1 CDK1

Column: Table3.xlsx-Supplementary_Table_6-Unnamed_2
Genes (11): MEF2D KMT2D HERC2 SRRM1 MKI67 EEF1B2 SEPTIN7 FOXK2 KDM4B POLR2A SENP3
